Gene lists read by software from the paper's tables and supplementary files (Rummagene). Names were converted to human gene symbols, whatever the organism studied; row order is not kept.

Genes (25): B3GALT4, CAPZB, CCL13, CDC123, CENPO, ERAL1, H3C6, HMGB2, KCNC3, LRG1, MAPK13, NAGK, NID1, NUPR1, OTUD3, PDIA2, POLA2, PTPRF, PUM2, RBM7, RHOB, SLC15A2, STIL, TAC3, UBE2A
Column: mmc1.pdf-28-NSFL1C

Genes (25): COPG2, CXCL6, DGKA, DNAJA2, DNAJB9, FCER1G, FRK, FUT6, G3BP2, GTF2H1, IFITM3, KCNK9, LHB, MED27, NAP1L1, NMT2, PIK3C2B, RAI14, SGTA, SLC25A38, STAU1, TIMELESS, TRIM31, USP22, ZNF148
Column: mmc1.pdf-28-EEF1B2

Genes (24): APBA3, BPHL, BRD7, CDC42BPB, CHD9, CHST2, CLDN7, GTF2H2, HIPK2, ING3, KCND2, LRRCC1, MTF1, NHERF2, PLA2G4B, PPCDC, RBM25, RNF135, RRBP1, SGMS1, SLC17A7, SLC39A6, SNRPD3, VCPIP1
Column: mmc1.pdf-28-HLX

Genes (24): ALPG, ASIP, ATAD2, CRHR2, DRAM2, EIF2S2, EIF3K, H2BC15, JMJD6, KLF15, MTARC2, NME3, PIK3AP1, PLA2G12A, PLAAT1, PSG1, PTK6, RUBCNL, RYBP, SLC45A3, SLIRP, SYNM, TUT4, USP16
Column: mmc1.pdf-28-ADRM1

Genes (24): AAGAB, ACER1, ASPNAT, CUL7, DDIT4, ELL, FRG1, FXR2, GET1, GIT2, KDM3B, LIMA1, MLLT3, MTMR1, NRP2, PRPF38B, SF3B6, SLC16A9, SMOC2, SMPD4, SUN1, TFPT, TMEM41B, ZNF462
Column: mmc1.pdf-28-HCG22

Genes (25): ACTR1A, ARPC4, ATP8B2, CRYGS, CUL5, DEPTOR, DGKH, ESM1, GORAB, GPS2, GTF2IRD2, H1-5, H2BC4, HSPA13, INPP5A, JAGN1, MYF5, NEMF, NLRP2, PATL1, PIGK, PLEKHA1, POPDC1, PPME1, THBS3
Column: mmc1.pdf-28-DLX4

Genes (24): BCL2L2, BRD1, CCAR1, CHSY1, CIT, CYP4Z1, FLOT2, GPANK1, GPX8, IPO7, KIR2DS1, LARP7, LRRFIP1, MAP2K6, OSBPL10, PAXIP1, PIM3, PIWIL1, RASIP1, SH3BP5, SLC26A6, SNX2, SZT2, WWP2
Column: mmc1.pdf-28-WIPI1

Genes (24): ADORA3, ASRGL1, CD52, CLEC4A, CMPK1, CRTC1, CXCL3, DUSP22, EPS15L1, KCTD17, KLHL24, MTCL2, NUDT6, OTUB1, PACSIN2, PGAP2, PRRC2B, PTAFR, RER1, SMAP1, SNRPF, SRSF5, SUB1, TRIB2
Column: mmc1.pdf-29-EPB41L4A-DT

Genes (24): ACSS1, BHLHA9, CNTN5, DDX54, EIF3M, ICOSLG, IER3, IL34, INTS1, LPAR3, MAU2, NDFIP1, NEXMIF, NTAN1, PADI2, PLCH1, RFX3, RPL37A, SESN3, TFF2, TRIM56, VKORC1L1, WDTC1, ZFP36L1
Column: mmc1.pdf-29-FETUB

Genes (23): ARHGEF1, CAPZA2, CDS2, CMBL, DDX11, DNAJC15, FUT1, NCOA5, NEDD8, NOSIP, PDE1C, PLXNA1, RASSF10, SEC16B, SERPINA2, SHQ1, SLFN14, TACR2, TGFB1I1, USP13, USP2, ZBP1, ZDHHC17
Column: mmc1.pdf-29-PTPRG

Genes (23): ABHD3, AKT1S1, BTN3A2, CCL19, CLDND1, CROCC, DBR1, DEFA5, H2BC13, KLRD1, NCOA4, PLSCR1, PLXNA2, PPP6R3, SAFB2, SLCO4A1, SMC4, STAM, STARD10, STX8, TLE4, TNFAIP6, TPPP3
Column: mmc1.pdf-29-ITSN2

Genes (24): ABCB10, CD96, DMRTA1, DNAJC7, DUSP9, EIF5B, EVPL, FBN3, FBXO32, FUCA2, FYB1, HOMER1, IL22RA1, KIF17, LY6G5B, PLA2G4E, PRIMPOL, RPL3L, SENP1, SLIT2, TIMD4, TRAIP, TRAK1, TRPV3
Column: mmc1.pdf-29-IMMP2L

Genes (23): ABI1, ALDH1L2, ANGPTL6, ARHGAP29, C1QTNF3, CDS1, CYP2W1, FAM167A, FAM50A, GRK5, H2AC17, HLA-DOB, KPNA4, PSG2, RAB2A, RAB34, RBP5, RTN3, SERPINB7, UQCC1, USP10, YIPF5, ZDHHC9
Column: mmc1.pdf-29-CETN2

Genes (23): ABCA8, ABHD6, AOAH, ARF3, CEMIP, CEP170, CEP192, CEP57, CHPT1, CLCF1, DENND1A, GSTM4, ITIH1, KCNK4, LRIF1, NAPA, PAK4, SEPTIN7, SMCR8, TFB2M, TGOLN2, TRIM26, UTP14A
Column: mmc1.pdf-29-AGTPBP1

Genes (22): ADGRE5, BTG2, CASP14, CTSE, DCHS2, DGCR2, KLHL41, KRT6B, MBD3, MOGAT1, MPRIP, MT1A, NPY1R, RAB33B, RGS5, RGS9BP, RNF20, SULF2, TRAPPC3, TSC22D3, WHR1, ZNF318
Column: mmc1.pdf-29-MIR1291

Genes (22): ATP5MC1, CCDC141, EIF3C, EIF3I, ELMOD3, ERV3-1, FER, KCP, MORF4L2, NSMF, P2RY1, PIH1D1, RLIM, S100A11, S1PR3, SEC31B, SERPINB4, SNIP1, TMOD3, TNFRSF10C, TRIM9, WARS2
Column: mmc1.pdf-29-PPIL2

Genes (22): AHSA1, CDK10, CLUH, DGCR6, EFNA5, EIF3H, GTPBP4, ICA1, IL11RA, MEST, MYL6, PEA15, PLXNA4, RGS1, RNPS1, SARS1, SPOUT1, SPX, TBL3, TPPP, TSHZ3, ZNF638
Column: mmc1.pdf-29-UBR2

Genes (22): ABHD11, ANAPC11, BHLHE40, CENPW, CERK, CLTA, CYB5R2, DDX27, EDEM2, ENAH, LASP1, MLEC, NCEH1, NLRP6, PAK3, PLA2G12B, PTGDR, SLC9A7, SLU7, TM4SF5, TNS3, TSEN34
Column: mmc1.pdf-30-POLR1B

Genes (23): DCPS, DTNB, FBXO28, FOXL1, GPR101, GRIP1, HRH3, HS3ST3B1, KCNK18, LMBRD2, MYO1A, NCCRP1, NFASC, NR2C2, PPCS, SLC30A1, SLF2, SRP68, STX17, TIPE2, TP53BP2, ZC3HAV1, ZNF827
Column: mmc1.pdf-30-NYAP2

Genes (23): ARRDC3, CASP5, CBR3, COPG1, GDF3, GON7, H3C2, INTS11, KAT7, KLF10, MTLN, NRM, P2RY11, POLI, PYROXD1, RAD9A, SLC25A47, SNRK, TAX1BP1, TIMM44, UPP1, VAV2, ZNF217
Column: mmc1.pdf-30-HAPLN1

Genes (24): ATP5MG, BTN2A2, CLCA1, CPEB1, CRTC2, DPH2, EIF3G, ENTPD2, EXOC3L4, FAM186B, FKBP8, GAPDHS, GAS7, HACL2, HNRNPAB, KIFC1, LIMS2, MAGED1, NFRKB, OSBPL2, RBM28, TMEM63B, TMEM86A, TNFSF18
Column: mmc1.pdf-30-SLC7A1

Genes (23): ACSS3, AMOTL1, BCAS2, CEBPG, CSN2, DEGS2, EXOC6, FBXO31, HAS1, HEATR1, LAMTOR1, LY9, MPIG6B, MYO1D, NMU, PCGF2, PERP, RBMS1, RNF19A, SH3GLB1, SLC22A23, SLC38A1, ZYX
Column: mmc1.pdf-30-CPSF1

Genes (22): ATF1, ATG9A, C1QTNF9, CACTIN, CAPZA1, CD84, CDK14, DAD1, DGKZ, H3C15, HHAT, KIF13B, KLK10, LYPLA1, NTM, OPRD1, SLC25A25, SMG6, STK3, SUDS3, TAGLN2, TMEM18
Column: mmc1.pdf-30-ZNF341

Genes (22): ATP6V1H, CLDN11, COX17, FGD1, H2AC16, HOXA9, ILRUN, NECTIN4, PIP5K1A, PPHLN1, PPP2R5C, PRKD2, RBM22, RBM5, RILP, RNF114, SERPINB6, SLC43A3, SRGAP2, STRIP1, TXNL1, WIPI2
Column: mmc1.pdf-30-MIR671

Genes (23): ANGPTL2, ARF4, ASF1A, BOK, C1D, CIDEB, H3C10, H3C4, HIRIP3, INTS5, IP6K1, LATS2, NRBP1, PATZ1, POU2AF3, RAB11FIP5, SCFD1, TBC1D20, TIMM13, TMBIM1, TMEM86B, TRIR, USP3
Column: mmc1.pdf-30-PKNOX1

Genes (24): ASH1L, BTG1, CCNB2, CEBPZ, CENPM, EFNA3, ELOA, FAM120A, H2AC4, H2BC5, MAD2L1BP, PDLIM4, PFN2, PIGS, PRRC2C, QSOX2, RNGTT, SLC38A4, SMG8, TMC4, USP19, VSIR, ZC3H11A, ZFP36L2
Column: mmc1.pdf-30-GADD45G

Genes (24): A1CF, ABHD4, ABT1, ANKS1A, BZW1, CASP4, CDK19, CDT1, CHCHD3, CSDE1, FASTKD5, H2BC3, LPAR6, LYPLAL1, PPP3CC, PSME2, PTCD1, RAB11B, RNASE1, RPS6KB2, SLC7A10, TCEAL1, WWP1, ZNF224
Column: mmc1.pdf-30-GPX5

Genes (23): ACP2, ATG3, ECSIT, ELMO2, HNRNPA0, KCNAB2, MAPK6, MN1, OAS3, ORC6, PGAM5, REEP3, SEC23IP, SLC16A11, SNRNP27, TLE3, TNFAIP2, TNS2, TRIM22, TTC39B, UBL4A, UPF2, ZNF512
Column: mmc1.pdf-31-GLDN

Genes (23): ANXA3, ATP8B4, B4GALT6, BRWD1, CDCP1, DEFA1, E2F7, EMX2, FMN1, GAR1, GP5, MYDGF, MYF6, MYOZ2, NKAP, P4HA1, PEX11G, PITPNA, PSMC3IP, PSMD5, STEEP1, WLS, ZDHHC15
Column: mmc1.pdf-31-DDO

Genes (21): ABCA5, ACYP2, AMY2B, C1QTNF12, CCDC170, DDX59, FGF12, GLCE, HPGDS, KRT81, LGALS7, RALBP1, RSL1D1, SLC25A29, SPC24, STK17B, TMEM176A, TRIP6, TSC22D1, UBE2O, URI1
Column: mmc1.pdf-31-RHOT2

Genes (23): ALKBH7, ARL6IP5, BBOF1, BRWD3, CEACAM7, CISD1, CPNE1, CTRL, DDX46, EPS8, ETAA1, FZD1, MBOAT4, OAZ1, PTGFR, RABIF, SIN3B, SMPX, STIM2, STX6, TMEM163, TRIM39, ZNF292
Column: mmc1.pdf-31-RNF214

Genes (23): ALDH8A1, CDC7, CRIPT, DNAJB12, ERVFRD-1, FHOD3, GNG2, GRWD1, H3C8, HEYL, HRNR, ITGB3BP, KNL1, MNT, MRPS27, PRDM13, PTGER1, RBM6, SEC22B, SNX5, SVIP, WAPL, WDR46
Column: mmc1.pdf-31-GJC1

Genes (24): ABCG4, BFSP1, BTC, CCL28, CDK3, COPZ1, CRTC3, ENC1, FBXO42, GDPD3, HIVEP2, HTR7, ITGA9, KIF15, LTV1, PARP10, PID1, RAB13, SACK1D, SAP30BP, SAV1, SLC16A10, SNX1, UBE2V2
Column: mmc1.pdf-31-PHRF1

Genes (24): ARL15, BMP2K, CCL24, CD6, CEMIP2, COL8A1, CYB561D2, DGKD, DUSP10, EBNA1BP2, EHD2, EIF3D, H2BC14, ILDR1, KHDC4, LRIG3, MPHOSPH6, S100A10, STK26, TMTC3, UBE2H, VTI1A, YEATS2, ZP4
Column: mmc1.pdf-31-STRADA

Genes (21): AFM, ANP32B, ARHGEF7, CLTCL1, COL27A1, DDX39A, KLF9, KTN1, MRPL28, NAP1L4, PLBD2, POC1A, PPP2R5E, SACM1L, SERPINA4, SLC12A9, SYNPO2, USP21, YLPM1, YTHDF3, ZFYVE27
Column: mmc1.pdf-31-TOX4

Genes (24): ABCC12, CBLL1, CPLANE2, DNAJA3, EEF2K, ESCO1, GATB, GCC2, HELZ, METTL23, MIEF1, NAV2, NUFIP1, OBSL1, PENK, PHF2, PIAS3, PIGC, RDH8, SEPTIN1, SH2D2A, SLC15A4, SLC28A3, SUPT20H
Column: mmc1.pdf-31-CHN2

Genes (22): ADAM15, AGAP3, CDC14A, CSRP1, ECE2, GDE1, GLIPR1, GNA15, HNRNPH3, KRT15, LIPN, MBD6, NCBP2, PBXIP1, RPRD1B, TARBP1, TAX1BP3, TMBIM6, TMED2, TRIP10, UBN1, WDR43
Column: mmc1.pdf-31-H2BC17

Genes (23): ARIH2, CST6, FBXO46, FGFRL1, HSPB7, LLGL2, LMO7, LTN1, MC5R, MTIF2, NAA40, PDE6H, PIAS4, PPP1R21, RABGEF1, RBM3, RSRC1, SCAMP3, SLC22A8, STC2, TMEM33, TSLIG3A, TXK
Column: mmc1.pdf-32-ZNF395

Genes (24): C9orf78, CALML4, CAMK1, GPATCH8, GRB7, INTS2, IPO9, KDF1, MAP3K2, MMP23B, NCAPG2, NEK7, NT5C, PHYHIP, PIGF, PLCD4, PMAIP1, PPP4R3B, RAB14, SLC46A3, SLC6A15, SUCO, WDR74, WDR83OS
Column: mmc1.pdf-32-ZNF236

Genes (24): AP1G2, ARHGAP35, CHD5, CLEC4D, CLSPN, DDX60L, H2BC9, HTD2, INTS10, KLHL8, LPCAT2, MED14, MRPS12, PLPP1, POP1, RBM38, SENP2, SPTSSA, SRPRB, STK16, TBC1D1, THAP3, UVSSA, ZMYM4
Column: mmc1.pdf-32-GABRA4

Genes (22): CDH6, COG3, CRLF1, EXOC7, GSTT2, H3C7, HCST, IMPA1, LINGO2, MRPS21, NFE2, PARG, PARP2, PHF10, PHF8, PPP1R17, PRIM2, REPIN1, RHOG, TSR2, UBXN7, XPO4
Column: mmc1.pdf-32-TMT1B

Genes (22): ABCA6, ARPC3, COL16A1, EIF3J, ETV5, GABPA, HP1BP3, HPDL, ISYNA1, MED4, NASP, NEDD1, P2RX3, PANK3, PELO, PLEK2, RNF6, RPL7L1, SLC16A3, SLC25A14, TACC1, WDR82
Column: mmc1.pdf-32-KLF12

Genes (25): ABCA13, ANO2, C1QTNF4, EDA2R, ELAVL2, ESYT1, FEZF1, FOSL2, GDI2, GPR39, HEXIM1, HOXB9, HTR1D, IL17B, MACROH2A2, MED31, PPM1A, PSKH1, SMG7, SNRPC, ULK2, VMP1, WASHC4, WDR59, ZNF609
Column: mmc1.pdf-32-ENOX2

Genes (24): CDR2, CHST8, DDX50, DEFB103B, GPR55, GPR84, GUCY1B1, HCLS1, JADE1, LDAF1, LIAT1, MNDA, MRPS31, PPP4R4, PRKD3, RAB21, RALGAPB, RNF217, RSPRY1, RTL1, SLC14A2, TGS1, TRPM2, USE1
Column: mmc1.pdf-32-RBMS3

Genes (25): AASDHPPT, ATOH1, B4GALT5, BAZ2B, CENPX, CLSTN3, DCTN6, DFFA, EEFSEC, FMNL1, FNBP1, H2AC6, H2BC18, HAT1, MEOX1, MRPS30, NFYB, NFYC, RAB32, RGS10, SCNM1, SRSF4, TCHP, TLCD4, WDR24
Column: mmc1.pdf-32-MYO1G

Genes (23): ADGRL2, ADO, APOL2, BCCIP, CRELD2, CTCFL, DCP1A, EIPR1, EPB41L2, ERP29, FOXI1, H2BC26, PCID2, PGM2L1, PPIL3, PTPRS, RCN3, RUSC2, SEPHS1, SPCS2, TRIM47, ZNF326, ZUP1
Column: mmc1.pdf-32-FSTL3

Genes (23): ATP5MF, CCDC78, CCNL2, CRMP1, CYB5R1, CYTH2, DHRS7B, EIF5, MSL1, NEIL2, OSBPL7, PDCD5, REG3G, SGPP1, SPIDR, ST18, TAS2R38, TM2D1, TTC28, UGT2A1, WDR77, ZBTB17, ZDHHC20
Column: mmc1.pdf-32-HDAC11

Genes (23): AGFG1, CCDC50, CCDC51, CRACR2A, ENDOG, ETV1, EVI5, H2BC12, HIBADH, KLF3, NUMBL, PAFAH1B2, PCDH7, PNPLA5, PRXL2B, R3HDM2, RGS14, RNF7, SCGB2A1, SMC6, TAOK3, USP30, XIRP2
Column: mmc1.pdf-33-TADA3

Genes (21): ACTBL2, CALCOCO1, CCDC92, CDC42EP3, CDV3, ELP2, ERI1, FBXO2, IBTK, KRT74, KSR1, LIMS1, MBOAT2, MYO1F, NEURL4, PGS1, QTRT1, SELENOO, SPPL3, UBE2W, ZDHHC3
Column: mmc1.pdf-33-ANXA9

Genes (24): AFG1L, APPBP2, BLOC1S1, BLTP3A, CAPN9, CCDC8, EYA2, FUBP3, GGNBP2, GOLGA7, INTS8, NOL9, PHLPP1, PLCD3, PTDSS2, RCC2, RDH13, SLC17A2, SLC7A6OS, SUCNR1, TMEM147, TRIM38, VEZF1, ZDHHC13
Column: mmc1.pdf-33-MIR561

Genes (24): CCDC6, CHCHD4, COPE, CPNE3, CYB5R4, DNAJC2, ECT2, GRHL3, HSD17B14, IL36A, IL36G, MRPL43, MSL2, NXNL1, OBI1, OSBP2, RCC1L, SCG3, SOX7, STX10, TFAP2C, TIMM8B, TLK1, ZFYVE9
Column: mmc1.pdf-33-COMMD10

Genes (24): ATP9A, BASP1, CHAF1A, CILP2, CR1L, ERG28, FRMPD4, IL17D, KLF13, LGALS13, LILRB2, MED8, MRPS9, PERCC1, PTPRE, RBM26, SERPINB8, SVEP1, TLCD3B, TMOD1, WASF3, ZCWPW1, ZNF385D, ZNF536
Column: mmc1.pdf-33-PDGFD

Genes (23): BICD1, BLCAP, CD300C, CLEC4E, EFHD1, FCRL6, GALR1, H2AC14, HMGN2, IQSEC1, LIPM, LRRC41, PIP5K1B, PWWP3A, RIC8A, SLC44A2, SNRNP40, TBKBP1, UBP1, VPS37C, WBP1L, ZBTB40, ZNF629
Column: mmc1.pdf-33-MIR654

Genes (23): ADCYAP1R1, C6orf47, CIAO1, DNAJC10, EMC10, FCHO2, GLRA2, HIF3A, ING5, KIRREL3, KLK5, LENG8, MDFIC, NCS1, NPY4R, PUM3, SCG2, SOCS6, SSX2IP, THOC3, TLN2, TM9SF3, TOR1B
Column: mmc1.pdf-33-MIR4443

Genes (23): ALX1, ANKZF1, ARHGEF28, BPIFB1, BRD8, CAMKMT, CTPS2, H1-10, H2BC8, LIMD1, METTL27, MKRN2, MLF1, MMP17, PFDN2, POC5, RBSN, RCN1, RRAGA, SURF6, VPS72, WBP2, WFDC2
Column: mmc1.pdf-33-MIR194-2

Genes (23): ARL8B, BCAR3, C1orf35, CDK18, CNN3, CRTAC1, DOK1, EN2, GIMAP8, GPAT2, HECTD1, HPCAL1, MTPN, NKX2-8, OSTF1, RPL32, SCGB2A2, SLC2A6, TNNI1, TP53INP1, TUFT1, UBXN11, YJU2
Column: mmc1.pdf-33-NAA25

Genes (24): ADAT3, ATG4B, ATRN, BNIP3L, BRINP3, CAAP1, CCNT2, DIMT1, DMAC2L, DUSP13B, ESX1, GNL2, HDGFL2, KPNA6, KRR1, LIMK2, LYPLA2, NFATC3, REEP4, SASS6, SCARF2, SLC25A31, TSKU, UNK
Column: mmc1.pdf-33-SEL1L3

Genes (24): ATG4C, BMP3, BMP8A, C4BPB, CACYBP, EVA1A, GINS1, GZMH, LRCH1, LRRFIP2, LZTS2, MAFA, NLN, OLFM2, PARP11, PLCZ1, PPM1G, PRDM10, PSAPL1, RCE1, RTKN2, SLC25A53, SUMO2, VSIG4
Column: mmc1.pdf-34-DLEU7

Genes (24): ABHD17C, B3GNT5, BAZ1A, BCDIN3D, C4B_2, CACFD1, CYB561, DEDD, DPY19L2, DXO, GRAP2, GSE1, H2AC19, H2BC12L, HOXB7, ID4, INTS13, KCMF1, MXD3, OSBPL11, POLD2, PRC1, PRELID1, RNF152
Column: mmc1.pdf-34-SLBP

Genes (21): AACS, AMOT, AMY1A, C10orf90, CLCA2, ELF3, FNBP1L, GTF3C2, KLHDC2, LRATD2, MAFF, MOB3B, MSH4, NSMCE1, PACSIN3, PLEKHO1, RAPGEF3, TLCD1, TMEM39A, TNFAIP8, TPD52L2
Column: mmc1.pdf-34-UCN2

Genes (23): ADGRL3, APCDD1, APOBEC3B, BMP8B, COX7A2L, CYP4X1, DHRS11, ECPAS, EPC1, GRK7, H2AC8, HOXA5, KATNA1, OSGIN1, PEX5L, REXO2, RNF130, RRN3, RUFY1, SLC50A1, STK25, TSC22D4, WDR45B
Column: mmc1.pdf-34-GPRC5B

Genes (24): ARHGAP15, ARPC1A, BUD31, CAPG, DNAJC11, DPH5, ELF2, EPHA7, FAM169A, FNDC3B, FZD9, H2AC7, HCAR1, LINS1, NHLH2, PHF23, PSME3IP1, RAB25, RAB5IF, SDF2L1, SEC14L1, SMOC1, THUMPD1, WDR20
Column: mmc1.pdf-34-SEPTIN6

Genes (24): AMIGO2, CD180, CNOT6L, EIF2D, EIF4E2, FAM107B, KCNJ12, KCNK10, KCNK2, KIF2B, LANCL1, MLXIP, MUC22, NGDN, NOL11, NOVA1, OSBPL5, PANX2, PPP1R14A, PPP4R3A, RHPN2, TADA2A, TMBIM4, ZNF284
Column: mmc1.pdf-34-IGLON5

Genes (21): ASAP3, CCDC186, CTSV, DRG2, DYNLRB2, ERGIC3, GPR31, GTF2H3, H2AC12, H2AC21, LPAR2, MRTO4, NCOR2, PITPNC1, RNF13, SBNO1, SLC17A4, SLC2A8, TEAD4, UBXN2B, ZHX3
Column: mmc1.pdf-34-PFDN1

Genes (24): AKIP1, ANKHD1, ARL1, BCL2L15, CHST12, CNN2, DUSP16, DUSP4, EME1, ESF1, HAS3, MON2, NIT1, PAGE1, PHLDB2, PLPP2, PMFBP1, PPIC, PPRC1, PTGR2, RASD1, SENP8, TMED9, ZNF622
Column: mmc1.pdf-34-SH3BGRL2

Genes (23): B4GALNT2, C2CD5, CD72, CPVL, CREBZF, DNAJC14, FBH1, GLTP, GOLIM4, H2AC11, HOXC13, KCNA4, KCTD9, MPP3, MRPL14, OXER1, POM121, RAPGEF6, RGS19, SPCS1, TAFA5, TOR2A, ZC3H7A
Column: mmc1.pdf-34-RSRP1

Genes (23): CAMK1G, CENPN, CGN, CNOT12, DDX55, F2RL3, GCAT, GNAZ, GON4L, KLHL9, LGALS8, MFHAS1, MTERF1, PEF1, RASGRP3, REC8, RND3, RNF125, RUNDC1, SLC14A1, SLC35F3, SULT1C4, TTC4
Column: mmc1.pdf-34-KCTD10

Genes (22): AVEN, CCDC71L, CDKN2AIP, DCLK2, DDX31, DGKI, DUSP3, FERRY3, GIMAP6, GPR119, HCAR2, KLHL5, NIP7, PAPOLG, PDPR, SLC25A39, SPDEF, TFAP4, TMEM135, USP40, XKR6, ZRANB1
Column: mmc1.pdf-35-MYO3B

Genes (20): AKNA, APOL3, ATL2, BTBD8, CDX1, CYB561A3, GALNT14, GUCA2A, GZMM, H2BC6, HIC2, MSBP2, MUL1, NMRK2, PGM5, PHF14, RARRES1, SNX8, TIPRL, WDFY4
Column: mmc1.pdf-35-DGKK

Genes (24): ATP6V0D1, DENND2B, DUSP26, HID1, IFITM2, ITGA11, LCMT1, MED26, MRTFB, NKTR, PAK5, PEDS1-UBE2V1, PGLS, PLCXD2, PRSS3, RAB11FIP2, SLC43A2, TEKT3, TMEM270, TNNC2, TPD52L1, TPTE2, TRPV2, UBR7
Column: mmc1.pdf-35-BTN3A1

Genes (23): ACP6, BAHD1, CDYL, DDT, EIF4ENIF1, GCFC2, GYPE, HELZ2, LENG1, LGR6, MBOAT1, MYBPC2, NREP, NT5DC2, PAFAH1B3, PLCH2, RGL2, SLC24A3, SLN, TADA2B, TXNL4B, UBA3, ZC3H18
Column: mmc1.pdf-35-SIGLEC8

Genes (23): ARL4C, DENND5A, DIAPH2, H2BC7, KCNIP4, KLK15, MAS1, MKNK1, NR6A1, OVCA2, PLSCR3, RALGDS, RBMY1A1, RNF128, S100A16, SEMA6D, SLC44A5, TATDN1, TEAD3, TFEC, TWF1, UBXN2A, ZNF230
Column: mmc1.pdf-35-RWDD3

Genes (23): CES5A, CHD6, CNNM3, E4F1, ELF5, FCHSD2, IWS1, KYAT3, LIN52, MINDY2, MYMK, NOP16, NPB, ORMDL1, PLAAT5, PLEKHF2, RAB7B, RBP7, RNPEP, SAPCD1, SERTAD1, SLC39A12, TTC32
Column: mmc1.pdf-35-MIR1248

Genes (20): CLGN, CRACD, GLP2R, GREB1, H2AC1, HMCES, LAMTOR4, LMO4, MCHR2, MGAT5B, MOGAT3, MRPL21, NUDT4, PHF12, PLEKHA7, SLC36A1, SPIN1, STAU2, TPCN1, ZRANB3
Column: mmc1.pdf-35-GCNT4

Genes (23): ABHD15, ADCK2, ARHGEF5, BNC1, C1QTNF6, CADM2, CDK17, CEP85, CLTB, ELP3, EVL, IFI35, KAT14, MAIP1, NTPCR, PHYHD1, PLAAT2, PLPPR4, RAC3, RIOK2, TRIM55, TRIM65, VGLL4
Column: mmc1.pdf-35-REG1B

Genes (22): BTN3A3, CAB39, CENPI, CMKLR2, ETV7, H2BC10, HABP4, HSPA12A, ICE2, IFT70B, INTS6, KDM2A, KRABD4, MARF1, MTFP1, PAXX, PHLPP2, PRMT6, SCYL3, SGIP1, TBX15, USP49
Column: mmc1.pdf-35-TBC1D15

Genes (24): ATP10D, CCDC124, CHML, DUSP14, FAM3D, GABPB1, GPATCH4, HCAR3, HIPK1, IRX5, LIPJ, MTF2, NAPG, OBP2A, PFDN6, PIGU, RABAC1, RASGRP4, RPS4Y2, SCARF1, SLC2A12, SSH2, STRN4, UBE2R2
Column: mmc1.pdf-35-CLVS1

Genes (22): ARSD, ATMIN, CCDC86, CLDN12, DNTTIP2, EGFLAM, FBXO5, KCTD5, LPCAT4, NFE2L3, NFIL3, NUDT2, PABIR1, PLEKHA6, ROMO1, RPH3A, SDHAF4, TLCD4-RWDD3, TMEM119, TMF1, XCL1, ZNF608
Column: mmc1.pdf-36-MIR874

Genes (22): ABCE1, CCDC63, CETN3, CORO2B, DGKG, EIF1, EMC4, ESYT2, FOXP4, IFI30, LANCL2, NDUFB4, OPN3, PKP3, PPP1R18, PRPF39, SEMA4G, SLC13A2, SORCS3, STRADB, TUSC1, UBE2M
Column: mmc1.pdf-36-TIMM23

Genes (24): ABHD14A, CTDNEP1, ELF1, GSTT2B, HEXD, KCNK1, MRGPRX2, NKX6-2, NMB, ORMDL2, PNRC2, POLM, PPM1F, PRMT3, SEC14L3, SMYD4, TMEM108, TMT1A, TRMT112, TRMT2A, TSHZ1, VAT1, WSB1, YIPF1
Column: mmc1.pdf-36-PCYOX1

Genes (19): GPR3, HECA, HSDL2, LTB4R2, MED6, NMD3, PLK3, PYROXD2, RDH14, RLN2, SCAMP1, SCGN, SLC17A9, SRGN, TXNDC11, UTP14C, ZBTB2, ZNF574, ZSWIM7
Column: mmc1.pdf-36-SLC16A7

Genes (20): AHCYL2, ATP6V1G2, CCSER1, CNOT11, FAM171A1, FKBP2, GBP2, GTPBP10, H2AC13, HFE, IZUMO1, JADE2, NXPH1, PPP4C, RAMP3, RPP21, SRBD1, TSC22D2, TSSK2, ZMYM3
Column: mmc1.pdf-36-XPOT

Genes (18): ANKRD2, ARFRP1, ASNSD1, CABP1, CPNE7, HYPK, MUCL1, NBPF1, NPTXR, ODR4, PPIL4, ROGDI, RSPO4, SHB, SOX12, SUPT7L, TIMM17A, TYW3
Column: mmc1.pdf-36-ZNF350

Genes (22): ADAM28, CDYL2, CORO1B, CPLX3, CTU1, DMWD, EFHD2, GPR12, H2AC25, HTR1E, MYL12B, NETO1, NSRP1, PRR7, RSL24D1, SCRN2, SEPTIN11, SLC9A8, SP2, TMEM68, TRIM16, WNT8B
Column: mmc1.pdf-36-STK38

Genes (20): AMMECR1, AP5S1, BET1, C22orf39, CGGBP1, ELK4, FAM193A, GUCA2B, HAUS6, JMY, LGSN, MICU2, MYL12A, PCOLCE, PNLIPRP1, RPRD1A, TASP1, TLCD3A, TMEM79, TRUB2
Column: mmc1.pdf-36-TSSK3

Genes (18): ATP10A, C10orf71, CCDC3, IL36B, MAP3K10, NAA35, NEK4, NRDC, OXGR1, RAB4B, RAB9A, SLC5A10, SNX29, SUMO3, TCEAL4, TINAG, TMOD2, ZFYVE1
Column: mmc1.pdf-36-PHPT1

Genes (19): ADRA1D, ANKRD30A, BMERB1, CTIF, DYRK3, GJB5, GLT8D2, HIGD1A, MIOX, NET1, NSA2, P2RY6, PLEKHA5, PTBP3, QSOX1, RBM34, RNF123, SBSN, SFXN5
Column: mmc1.pdf-36-IMP4

Genes (21): AGR3, ANO8, APOBEC2, ARHGEF10L, BFAR, CALN1, CARD6, DNER, DPH6, DUSP28, EBPL, EPHA6, ETNPPL, GTF2E1, HOXA7, PBX4, RHOU, SOCS7, THEM6, TTC1, ZDHHC18
Column: mmc1.pdf-37-RFLNB

Genes (22): BHLHE41, C18orf32, CCDC93, DPH3, EMP3, ENTREP3, EPS8L3, FOLR3, FOXO6, GANC, GLIS1, HSF2, LTAP1, MRPL51, RBM27, S100G, SLC22A16, TGIF2, TIPE1, TMEM109, TRA2A, ZNF106
Column: mmc1.pdf-37-PLCE1-AS1

Genes (21): ABITRAM, ARID3B, DSTN, EFNA2, EPHX3, FAIM, FNBP4, FXYD1, GUCY1A2, HAUS3, KCNMB3, KLF16, KLRC2, LRRC75B, MYZAP, SCUBE3, USP12, VCPKMT, XIRP1, ZFX, ZNF627
Column: mmc1.pdf-37-KLHL29

Genes (24): COTL1, FNDC3A, HMGN4, KIF26A, LARGE2, LMO3, LRRC8C, MED10, PIP5KL1, PITPNB, PWWP2A, SAMD1, SEC61G, SERTAD2, SLC25A18, SMIM20, SREK1, TMEM222, TP53I3, TXLNG, UNC50, UXS1, ZBED4, ZFHX2
Column: mmc1.pdf-37-NONHSAG026010_2

Genes (17): ACY3, APOBR, CYB5R5, DIPK2A, DTD1, EEF1AKMT1, FKBPL, GPSM1, HOPX, HRK, JDP2, L3MBTL1, PLA2G2C, POLQ, PRDM4, RPH3AL, TMEM37
Column: mmc1.pdf-37-HLA-DRB9

Genes (20): ABHD1, BCL2L14, C1orf105, C4orf54, CHCHD1, COMMD3, GID4, HOXB2, IL17C, JRKL, KRT85, MINDY3, NRARP, NSUN5, PPP1R14C, PXMP4, RTKN, TAS1R1, TMOD4, ZNF711
Column: mmc1.pdf-37-ZNF101

Genes (23): AASDH, ATRAID, BOD1, C1QL3, CEP162, CHI3L2, CLEC14A, DUS2, GCM1, HERC4, IFT22, MED9, MPHOSPH9, MRPS18C, PLD4, POLE3, S100A2, SALL3, SF3B5, SFSWAP, SLC9A2, XXYLT1, ZNHIT6
Column: mmc1.pdf-37-TTPAL

Genes (21): AP5M1, ARL14, BEST2, CAPS, CCN5, DNASE2B, EXOC8, FXYD3, HIPK3, IPO13, KDM1B, NAT9, PGAP4, PLEKHG6, RANBP3, RLF, SEMA4C, SLC35H1, TEAD2, TMEM26, TTLL10
Column: mmc1.pdf-37-ASPRV1

Genes (22): ANKRD31, C8orf34, CKS2, CUEDC2, DNAI7, FBXW10B, KCNJ4, MLF2, MRPL33, MX2, NKX6-1, OLFM1, PACSIN1, PGA4, PGLYRP3, PHACTR3, SPRING1, TEX10, TMEM131L, TOP3B, UNKL, ZNF655
Column: mmc1.pdf-37-MIR1296

Genes (22): ANKAR, ARHGEF19, COMMD6, EIF5A2, FBXO21, FRAT1, KBTBD2, MAN1A2, NLRC3, OBP2B, PCIF1, PDP2, PTCD2, R3HDM1, RGS7, S100A14, SLC35B3, TNS4, VSIG10L, ZNF300, ZNF407, ZNF558
Column: mmc1.pdf-37-SPC25

Genes (19): ARB2A, CACNB1, DAPP1, GLYATL3, GPR34, ICAM4, KLK13, NOL10, PAQR3, PKNOX2, PLEKHO2, PPP4R1, RAB24, SAMSN1, SCGB1D2, TRAPPC13, TWF2, ZACN, ZNF317
Column: mmc1.pdf-38-PTBP2

Genes (19): ATP11B, C2CD4A, CRYBG1, DENND5B, GINS3, GMIP, IGSF3, METAP1, MLNR, NKIRAS1, NPVF, PGA5, PPP2R2C, SHROOM1, SLFN11, SYNGR2, TREML1, UBXN10, ZNF44
Column: mmc1.pdf-38-RABL6

Genes (19): ARHGEF15, CEP20, CYP3A7-CYP3A51P, ELOF1, ETFRF1, FAM13C, IL20RB, KIAA1671, MEIS3, MYL6B, SGPP2, TRPT1, URGCP, WBP4, ZBTB49, ZDBF2, ZDHHC4, ZNF628, ZNF76
Column: mmc1.pdf-38-STK38L

Genes (19): BRPF3, C1orf115, FOXJ2, GKAP1, GPALPP1, LMAN1L, MCUR1, NEK11, PDLIM2, PTGR3, RFTN1, RHNO1, RNF187, SEMA4B, SLC7A3, TEFM, TMEM242, TTYH3, ZDHHC7
Column: mmc1.pdf-38-NMBR

Genes (20): ATP6V0B, CCPG1, DDX19A, DNAAF10, FCHSD1, GGTLC1, GOLT1A, HEPHL1, MEX3A, NOVA2, OR8J1, PAQR9, PARD6G, PRR5-ARHGAP8, RGS12, SAGE1, TINAGL1, TMEM132B, TSSK6, WDR70
Column: mmc1.pdf-38-HAUS2

Genes (18): ACTR3B, ANKRD23, C1orf87, C2CD4B, CADPS, DNAJC24, FMC1, HPF1, HS6ST3, MTRF1, NMUR1, PRDM14, RBM45, TDRD15, TIMM29, VWA5A, YBEY, ZNF283
Column: mmc1.pdf-38-RPS27P19

Genes (16): CCDC117, CETN1, CWH43, DCAKD, DEPDC1B, ETFBKMT, LSG1, MRPL35, MXD1, NUDCD2, POU2F3, PRLH, RBIS, SYT12, SYT9, TBCC
Column: mmc1.pdf-38-MIR4521

Genes (18): ATP5MF-PTCD1, CSKMT, GPR61, H2AC15, HEATR6, KCNH7, KICS2, LRCH2, MBTD1, NUTF2, PRPF40B, SOWAHB, SPMIP6, TMEM120A, TMEM161A, TRIM59, UBE3D, ZNF322
Column: mmc1.pdf-38-PRPF40B

Genes (22): APOL6, C2orf72, CDH8, CRYBG3, CRYGB, DNAAF9, DSCAML1, GPR107, KLK14, LRRC8D, MIF4GD, NUDT8, PAFAH2, PAQR4, PLBD1, PRAG1, PXYLP1, RABL2B, SAMD4A, SLC16A6, YBX2, ZNF703
Column: mmc1.pdf-38-MIR1202

Genes (22): ABTB2, CRAMP1, EXD2, GPATCH2, GPR18, HCFC2, LMOD2, NKX2-2, PAQR7, PGA3, PLEKHF1, RADX, RNF32, RPUSD3, SHROOM4, SLC15A3, SPRR1B, TMEM61, VAT1L, ZDHHC6, ZNF222, ZNF491
Column: mmc1.pdf-38-PGGT1B

Genes (22): ARFGEF3, CASKIN2, DET1, HEBP1, LRRC18, MEGF9, MOSPD2, MRPL40, MRPS35, ODF1, PDF, POU3F1, RASEF, RRP15, SAPCD2, SCGB1D1, SERPINB12, SPTSSB, SVBP, TAS1R3, YIPF6, ZNF410
Column: mmc1.pdf-39-SNORD20

Genes (19): ABHD16B, ABR, ANKRD6, ARHGAP8, C19orf53, CLEC4C, CLVS2, FBXO30, LELP1, NR2F6, PGAP6, PREX2, RHBDD2, RPP14, SLC24A2, TLNRD1, TRMT11, TTC9C, WSB2
Column: mmc1.pdf-39-CDRT15

Genes (17): BTBD7, C19orf38, CDRT4, DENND2D, ERN2, HNRNPCL1, KLHL1, LGALS14, MFNG, OR51E2, PIWIL3, PTCHD4, PYHIN1, RBM18, SH3RF2, SLC8B1, TMEM65
Column: mmc1.pdf-39-PROX1-AS1

Genes (18): ARHGAP11A, ASAH2B, CCDC159, DDX60, FPR3, GPR26, JTB, LGALSL, MTBP, NOL4L, NPIPA5, NR2E1, RWDD4, SCGB3A1, SLFN12L, TMEM151B, TNIP3, TRMT44
Column: mmc1.pdf-39-DDTL

Genes (13): BRMS1L, COXFA4L3, CRIP2, DESI1, HERPUD2, PLEKHA8, RPS6KA6, SLC39A9, SLC5A4, SYS1, TJP3, TVP23C, ZNF844
Column: mmc1.pdf-39-SERF2

Genes (18): BEX2, BLTP2, C1orf226, CDH26, DBF4, GCA, GGTLC2, GPR137B, INSC, LRRC8E, NOTUM, PHETA2, PRAM1, RGS16, SAMD8, USP46, ZFAND1, ZNF804B
Column: mmc1.pdf-39-KPRP

Genes (17): CES4A, DGAT2L6, GPR180, HSH2D, MIOS, PCNX2, PRRG2, SLC35A5, SMIM29, SPDL1, TRERF1, TRMT10B, TSSK4, TYW1B, ZBTB5, ZNF267, ZNF441
Column: mmc1.pdf-39-CST4

Genes (13): CD300A, DOCK10, ENDOD1, GRAMD1B, MTCP1, OSTN, RAET1E, SCML2, TC2N, ZBTB33, ZBTB7C, ZNF436, ZNF823
Column: mmc1.pdf-39-TRHDE-AS1

Genes (13): C2orf68, CCDC146, CCDC178, CRACR2B, EFCAB13, KCNRG, MTCL3, PACRGL, RBMXL2, RGPD4, TMEM121, ZG16B, ZNF670
Column: mmc1.pdf-39-PEBP4

Genes (18): ARK2N, BRINP2, CRIP1, GHDC, HOXB4, IGSF5, KRT80, PLEKHA2, POTEI, PPFIA3, RAB11FIP3, SDR42E1, SLC22A15, SNUPN, TMPRSS11E, TRIM67, TUBA4B, TYW2
Column: mmc1.pdf-39-PPP4R2

Genes (13): AIF1L, ARMC8, EMX1, EPSTI1, ITGAD, PCDH20, PLEKHH1, PNLIPRP3, PPP1R14B, RPL17-C18orf32, TMEM106A, TVP23C-CDRT4, VOPP1
Column: mmc1.pdf-40-TMC3-AS1

Genes (13): EFCAB14, ELP6, ERMN, FMNL3, KLHL27, LDOC1, METAP1D, PDRG1, PKIG, PPDPF, PRSS50, RTN4RL1, TLCD2
Column: mmc1.pdf-40-SCARNA17

Genes (14): ACP4, BORCS8, CIMIP2B, DESI2, LBHD1, MYL7, NPIPA1, OR8U3, PLEKHS1, PRRT4, RGL4, SLC10A6, SLC25A30, ZMIZ2
Column: mmc1.pdf-40-SNORD138

Paper: PMC12756533 (part 3 of 3)
